Source: Rummagene, which extracts columns of genes from supplementary tables. Genes are given as human symbols even where the study used another organism, and not in the table's order.

Genes (11): HMGB1 AZGP1 ORM2 LRG1 HPX RHOG XPNPEP1 A1BG ORM1 NAP1L1 CP
Column: 41419_2025_8256_MOESM1_ESM.pdf-3-Gene_names

Paper: PMC12780076
